Paper: PMC5707004
Source: Rummagene, which extracts columns of genes from supplementary tables. Genes are given as human symbols even where the study used another organism, and not in the table's order.

Column: oncotarget-08-95054.nxml--Gene_Symbol
Caption: signature genes based on a partial likelihood of the Cox proportional hazard regression model [2**1**]  Survival-associated gene signature screening using forward selectionNHLRC3ZDHHC21PRR14LCCBL1PTPRBPNPOPPIP5K2
Genes (7): KYAT1, NHLRC3, PNPO, PPIP5K2, PRR14L, PTPRB, ZDHHC21
